Source: Rummagene, which extracts columns of genes from supplementary tables. Genes are given as human symbols even where the study used another organism, and not in the table's order.

Genes (8): C12orf57, C2, C3, C4A, C5, C6, SUPT20H, TBL1XR1
Column: main.nxml--OS
Caption: with a germline MRE11A mutation also carried a somatic BAP1 mutation in the tumor (**Table 2**)  Clinical Characteristics, Mutations, and Response to OlaparibC4C5C8C6C13C21C3C10C2C11

Paper: PMC8502774
